Gene lists read by software from the paper's tables and supplementary files (Rummagene). Names were converted to human gene symbols, whatever the organism studied; row order is not kept.

Genes (1390): XYLT2, POLE, CCT4, KAT2A, PTPN1, ALDOC, PSMB4, CCL5, CCL4L2, ZAP70, NUP93, BIRC3, ORC4, CSAD, PTH1R, PDCD6, NUP155, SDHAF2, SPN, PFKFB1, PSME2, GLI2, DAB2IP, DHCR7, LMO3, GSPT2, RIGI, MINK1, UPRT, TP73, PKP3, ADK, VEGFA, PRDX5, CCDC88C, TIMP4, CDC42EP1, RIPK2, SLC22A6, CASP8, NOX4, MPP7, LYPD4, MCM6, GNL3, SPEF2, MPHOSPH8, KRTAP23-1, GSK3B, SP7, MTOR, TWF1, HSF2BP, TRIB2, TAS2R43, TNFSF11, TBC1D5, UST, CHEK2, AGK, STAG3, CYGB, LRIG1, IL10, CDK5R1, PTPRZ1, CX3CL1, ZFYVE16, TRIP6, FCHO1, IL12A, XPO1, GPLD1, SPC24, NUP43, IMPACT, OPRK1, SEMA4A, RPS19, BUB1B, AP3D1, ADCY5, LPIN3, SCN11A, IFNA5, GPHA2, CHD8, TMED2, CIB2, TWIST1, CEP43, TENM4, PC, SYCP1, SCIMP, CHAD, MMP10, PTPRO, RPS26, LTBP1, TOP2B, TAB2, GALNT2, INS, GNAS, TRIM13, ARHGEF4, SEMA3A, MEX3D, ADA, KCNMB4, KLC1, NKX6-1, BIRC2, SDC1, GRIK3, BBS7, SCN7A, VPS33B, THPO, IQGAP2, SOD1, LTB4R, MICAL2, ATP7A, GDF7, SERPINB10, CXCR4, ARL6IP5, TCP1, RAB2A, AVPR2, MFF, DYNC1I1, UACA, GPC2, MRPL21, RGCC, VTI1B, KANK2, SLIT3, LRP1, IMMP2L, COX6A1, SIRT1, PIDD1, NET1, ELAC1, CTNNA1, STX2, HPD, GJA1, ENO1, SLC30A7, PTBP1, POLR2D, PPID, GABPA, NDRG4, RPS6KB1, NLRP12, HDAC5, H4C1, KCNK2, FGA, VIL1, FGF4, NR4A1, CCL1, CCL23, ANXA6, CD58, LDLR, CACNB4, ARCN1, SHOX2, PBLD, RPL37A, COL11A1, GPC5, ENPP2, SPRED1, WNT2B, TBCD, MYL6B, CDK5, NDUFB10, RAB11B, TH, NQO1, EIF2AK2, AGRN, PLA2G4C, RRAGC, CHAF1B, SOX9, PPP2CA, NOG, MAGI3, RASGRP1, TBC1D20, TMED7, SNW1, TNK1, RPP14, SOCS5, CD80, PHB1, SMC6, RNF217, CDK3, SLC18A3, CHST12, CARD11, CBX3, ADGRL1, ACTG1, SAFB, PHYHIP, ITGA3, ATP1A4, LACRT, LAMP2, UBE2C, AURKA, SEC13, CSF2, CLEC1B, CELA1, DLAT, REEP1, SLC24A4, DAB2, RABL6, CSF1, ZBTB49, OR52A1, TINF2, SUV39H1, FOXRED2, ADAMDEC1, FAAH2, IL3, UHMK1, FRMD6, DRD2, DEFB103B, ODF2, OTOF, SLC27A5, GK5, PPL, PIK3R2, OTUB1, ARRB2, TSC22D3, TBXA2R, MDH2, PHLDA1, MYBPH, STK40, PKHD1, STAT6, SYT16, USH2A, PDCD1, PARP11, IL12B, SCN4B, TUT4, NPAS2, SOCS1, FGF9, LTBR, PSMB3, UBE2N, TERF1, NPC1, MYL6, PTGER4, ATXN2L, IMMP1L, SLC10A4, TMEM192, FZD1, SLC34A1, ECT2, CPE, CTSC, GRIA1, GRID2IP, CD180, MSN, FGF23, ADGRB1, CDA, ALKBH5, SOX11, HLA-DRB3, HPGDS, PTK2, PSMF1, NHERF1, DNMT3B, FZD6, LPGAT1, TAS1R1, DHRS9, UNC119, ATP5PO, NOTCH3, VPS25, MYOG, ADD1, PAFAH1B1, WNT7A, PON1, PER1, IL1RAPL1, TAF6, FCGR3B, UTS2R, KRTAP4-11, NEURL1B, CROCC, CALM3, THY1, TLR7, ATAT1, PRKCD, PLCB4, SLC2A8, PSMC4, SDCBP, PTEN, USP49, PSMB10, EGFR, FZD7, GPCPD1, DHX30, BBS5, CAMK2A, PRKCZ, ZP3, BSCL2, RPL17, LMNA, C1QBP, ENPP1, CCNE1, RPL11, CD8A, CYP11B1, RAB11A, TTLL13, TBXT, NLGN1, FTH1, XRCC5, H3C1, INSR, NKX2-5, WEE2, SENP2, NOL3, CHRNB1, DAXX, CEL, NRXN3, CELSR1, APOD, POR, TPR, TGFBR2, DVL2, F2RL1, TRIM5, FZD5, NDUFV2, UBE2B, PRPF19, SYT8, KCNB1, ELMOD2, RBPMS, ARHGAP23, FGF8, RETREG3, IFNG, HDAC4, ACADL, PHF2, SERPINF1, SYBU, AKAP4, SLC2A9, SART1, SLC4A3, DKK1, RORC, SEMA6A, CD38, ZFPM1, HS3ST5, BMP10, RNF14, DNAJC10, CDK4, MAD2L1, PKIB, BAHD1, CTBP1, CHTOP, LILRB2, BBS4, TRIM72, THOC1, ROCK1, HNRNPK, CHMP1B, ARAF, CENPH, BTK, HEXA, EFNB2, FBXL7, CBLL1, WFDC6, PARVA, ITGA2, PMF1, AKR1C3, PPP5C, FGD6, SCX, OR4E1, ITGA1, ARNT2, LBR, ERCC4, SERINC1, IGL, CCL25, CALML6, DAGLA, ALKBH1, BCKDK, CDC26, DGKZ, CIB1, POLR3H, NLRC3, APOE, PSEN1, FRS2, POLL, APOA2, LRRK2, DNMT1, CBL, RNF8, ZNF689, STUB1, AP3S1, TBC1D8B, SLC6A1, OR1N2, ZFAND2A, GLP2R, CD40LG, HSD17B7, BFSP1, CCDC141, KCNK15, SOS1, MEF2A, NACA2, ATP8A2, PRKAR2B, HDAC8, PRDX3, HOOK3, PHF6, ADM, C1QTNF3, HRAS, H2AJ, ALDH1A1, ZC3H12A, CR2, ADGRG3, PARP1, MSRA, SMO, EPRS1, BRCA2, XDH, MAP2K6, ACSL4, ELFN2, NDUFS1, MAP3K4, APP, CACNA1G, HLA-B, GSTP1, WNT3, NTHL1, RPS14, KIF4A, CACNG4, MDM2, APOBEC3H, ASPH, H3C10, TXK, FOXN3, PYGL, BRD8, SERPINB4, CORO1C, CCT5, VTCN1, HMGA1, COL4A3, TAF10, ATG5, SERPINA5, SPINK1, ZEB1, CUTC, CDC73, IL6, NR1D1, CCNT2, DEFB126, NIPA2, CDH4, ACKR3, SLC37A4, RAB5A, SLC10A5, PRKAG3, TNFSF18, SCNM1, RPS18, IFNA13, KCNN3, MAP2K3, LCE2A, COMT, TLN1, RPA1, SMAD2, FGF20, FZR1, SLC17A6, HNF1B, TNFRSF1B, ARF1, POLR1B, NOS2, ABL1, GUCY2F, GRM7, PLEKHA7, SYNJ2BP, SERPINA1, CNTNAP2, CACNG6, RPS16, RACK1, UGT2B7, GANAB, NAGLU, TRDN, HSD17B8, EPB41L5, MYF5, ALG13, ITPA, P2RY1, MICA, CYLD, PKD2, FGF7, BSN, PRKCH, CDKN1A, LANCL1, ACADVL, NME6, IRF1, GRB10, RELA, SNCA, RXRA, DICER1, SLC1A2, EGLN1, SCRT2, AGO2, SLC10A3, SPOUT1, AKR1B1, KCNK1, DUSP1, PIK3R3, HBB, PLK4, KLHL10, TNFRSF13C, MARCKS, RHOA, BLOC1S4, GAL, BCL2, NBR1, RBMXL1, CEACAM1, OPRM1, HMGB2, SP8, GTF2H2, PDE1B, PPP1CB, SETD3, NME7, LOXHD1, PHF19, TOB1, SCYL2, PCOLCE, SYTL3, TNFSF14, CDC14C, EIF2B2, SQSTM1, VEGFB, COL5A3, MEAF6, EEF2, RAPGEF2, MAP2K1, GBF1, AQP4, EMD, DSTN, CXCL10, RTN4R, BMP5, RPL35A, KLRK1, APOA1, SLC22A16, GNG2, THNSL2, MED25, SLC24A2, WBP2, KIR2DL4, FEZ1, ANAPC4, SHH, NONO, STAT5B, NTRK1, SSH1, ADCY9, MRPL11, ANKRD1, WIPI1, KIF13A, PINK1, H4C15, ATP6V0A1, GPC4, CEBPG, JDP2, SOHLH1, HMGCR, RAMP1, SLC11A2, STEAP1, SEMA3F, PRMT1, WNT4, PATZ1, MYC, CTU1, CATSPERD, LEP, GLI3, MMRN2, GSX2, CFAP20, BIRC7, ITLN1, MYH14, WT1, XAB2, PAQR8, MAP1LC3B2, QRFP, NLRC4, TMEM39A, PORCN, PDGFRL, THEM5, CLDN16, ASF1B, NMUR1, MAN2C1, ATP6V0A2, TGFB1, ABCG5, BIRC5, SLC26A2, PIM1, SGMS2, SAMD8, CHST5, HIPK2, OLFM1, ZNF335, PRKAR1A, IQGAP1, RPS3, HIF1A, COX7A2, SEC16B, RPL35, ANTXR1, CREB3L4, UBL4A, CXCL12, MEGF8, CROT, PUS3, DSCAM, HES1, CCKAR, PIGF, NIP7, SIX4, ASS1, ERCC2, PCLO, CDKL5, TXNIP, MFAP4, KCNJ9, ZNF304, RAD21, HNF4A, LRFN3, RPS10, RPL28, MMP21, DYNC1H1, LEF1, VAMP8, DPYSL2, PTPN13, DOCK7, H3C8, ICA1, MYOC, KIRREL3, FGF5, KCNH8, TFR2, STARD4, PRIMPOL, STRC, BMP6, SLC6A12, SLC38A4, PSMA8, CCNA2, ADIPOQ, ACADM, PPP1R9B, HEYL, FKTN, SYNPO, CYP1A1, STXBP6, WDR5, NKD2, PLOD1, PPA1, HSP90AB1, FOXH1, ABCB4, GFAP, CSTA, CYCS, FZD2, NF2, PDZD11, EDNRA, SDHA, RHOBTB2, ATF4, AMDHD1, SLC7A7, NCAPG, PTPMT1, NTRK2, ERCC1, UGT1A9, ACY3, H4C6, RIPOR2, PROX1, RGS21, HLA-DQB1, C5AR2, GAD2, PLCH2, DDAH2, ACTN2, PRAMEF15, CCL26, DIABLO, HERPUD1, RGS14, LAMB3, TRIM14, OR10K1, FBF1, CILK1, CIDEA, KLHDC2, NOS1, FOLR1, GABRA4, XIAP, BMP4, IRS1, CCL19, DRAXIN, FOSB, SCN3B, DES, SKP1, SGCD, TXNRD3, PIK3CA, RPA2, STRA8, TOR1A, PSMC6, RFX3, CDH2, ZNF732, SYPL2, PALS1, PQBP1, SNPH, SP9, JUP, ADORA1, ALDH5A1, CNKSR2, PRKAA2, RPS11, GLRA2, STAT3, DLGAP5, MRPL4, H1-5, KCNJ4, HDAC3, XRCC6, BCAN, FMNL3, EPB41L3, PLA2G1B, OPHN1, AMOT, CLIP1, DNAH11, NPB, METTL5, MRPL53, CACNA1B, VSNL1, USP3, FSTL3, FAT4, SYNDIG1, OR4C11, VCL, ADCY4, ANO1, UCP2, CXXC4, AKR1A1, COLQ, APBB2, CDK1, GHRL, CPD, SYT1, PPP6R3, NTF4, AIP, SLC16A6, RNF213, SFXN3, CHRM1, CYP26B1, ARID1A, ASCL1, SNAP29, GATA2, TRAPPC4, DMRTC1, KCNC2, NUPR1, FUT2, SNIP1, FGF14, AKR1D1, C1QB, ROBO2, TP53, RPGRIP1L, ATP6V1E2, CREB3, PLAG1, MIF, GORASP1, POU3F4, FGFR1, IQGAP3, KRTAP15-1, GIMAP8, RPS4X, CDS1, ATP6V1F, HM13, FAAP20, SMC1A, LCAT, TULP3, PSIP1, CORO1A, TSC1, FOXP3, LDLRAP1, ESR1, PLPP1, TRIM28, TP63, KIF1B, MGST2, CLN8, KDF1, ASB1, DCTN1, OXTR, HDAC1, ZFP36L2, STK4, ROR2, HS6ST1, PDPK1, GRIN2D, CCL2, GREM1, GOLGA5, CAPG, PLCG2, PINX1, NOD2, RNF220, RHOB, RPL23A, IFT81, HOXC11, H2AC8, TSPAN32, GNB4, MRPL45, CCDC9B, ACOT1, RNPEPL1, GADD45A, MYCN, SLC18A2, TBX3, IGF1, TOMM20, PLEKHA1, IGLL1, CHTF8, NOP9, ALDH1L2, MAL, PDLIM7, CD209, FDXR, TMOD3, UBA52, ECD, MAPK1, EDN1, ZMYND8, MX2, PML, LETM2, DYNLL2, FGFRL1, TIPIN, XPA, NPHS2, FZD4, MIPEP, ATXN3, FMO3, PTAFR, BCHE, KCNK4, JUN, BMPR1A, TIMM22, ATF3, VPS33A, PTPRU, ABR, NLGN2, IL2, QPCTL, ASMT, ADRB3, TRIM39, PARK7, HTATIP2, DQX1, SPHK1, BCL10, GPR65, RAB3GAP1, DISC1, MSH2, ATP6V1B2, FAM13A, TRIB3, TRAF3, SLFN14, HLA-DRB4, BECN1, SPINT1, YIF1A, HOXB6, BID, CABYR, KIT, SOCS6, GOLGA2, WASL, TLR3, RNF180, MED12, EP300, EPYC, UTS2, KCNJ2, NR2F2, CAST, USP17L2, PHB2, NYAP2, SLCO1A2, ARSB, ZSCAN18, KLC2, STXBP2, TJAP1, TRPV1, NMB, IL1B, ASB8, RASA3, HLA-E, SZT2, APLNR, CRKL, RPL32, STAT2, GDI1, GABRB2, IRF7, GLTP, H3-3B, RAB20, PLK1, MECP2, SPAG5, ENDOG, ACOX1, SRGAP2, TRIM56, PLAGL1, ALMS1, ADAM12, C8orf44-SGK3, MCM7, MAPKAPK2, CDH1, PSMD2, PGAM1, UBE2E1, WNT5A, PODXL, WNK4, PTGES3, PRDM1, CALM2, ROBO3, TGFB2, SPRY2, NFIB, PPARA, MOAP1, ARHGEF26, SRSF2, POU3F3, FERMT2, ERBB2, C2CD5, VMA21, IL17A, ARHGAP29, UBE2M, PLEKHG5, PCDH19, EPHA1, BAG4, IFT57, FARS2, WDR72, PTPN11, SLA2, KCNMB2, MED1, SIX1, UQCC1, TXNRD1, NCAPD3, DVL3, PGAM4, RAP2C, UBC, CNGB1, ITPR3, MYO1B, DAB1, ADGRE2, PDHB, NXF1, GPR101, TC2N, TRIM24, CRABP2, JAK2, IGFBP5, LGALS3, MLH1, GRIN3A, CD200, TRIM16, UCN, TRPC7, PDGFRB, GSAP, NADK, DNM1, CORO7, MGMT, AR, CENPF, C5, CCNH, LGALS9, SPARC, SCN8A, JKAMP, FIGNL1, SLC35A1, PNPO, MUC7, RYR2, PHACTR4, PDGFB, C1QTNF1, HDAC2, OR14C36, STK11, CPT1A, TSSK2, GNAQ, GET3, HMGXB4, SIX3, RASGEF1A, CDHR2, IL4, CDK2, PRKAB1, SLFN11, PEX16, BAD, IL1RAP, APC2, CDY2B, PDE7A, CCNG2, ARF6, NMT2, RPS6KA3, RPL38, PPP1R9A, KLHL36, SCIN, BMI1, FASN, NDUFV3, ATP7B, BHLHA15, OXT, MAPK14, JMY, NBEA, PSMB6, EXTL2, AKAP1, VPS35, KCNIP3, MEF2C, DPEP1, PDGFRA, CHRNA4, ATRX, NEFH, LMBRD1, SART3, DACT2, CARMIL2, APOA4, HHAT, EXT1, SMAD1, KPNA1, SALL2, CLCN6, UCHL5, TRPM1, SCAP, CATSPER4, CFTR, FFAR2, PKD1L2, CCL28, HBEGF, RNF122, SMN1, GUCA2B, OGT, VGLL1, NUP133, SALL1, PSMA7, TPM1, SLC7A11, PPARG, CYP27B1, STK17B, PANK1, PSMB7, SCAMP5, FKBP4, SUMO3, TMEM259, CSF3, PRKDC, PTN, RIPK3, WDR76, HSPD1, AKR1E2, CD28, PLCG1, AIF1, PRKG1, INO80C, GTPBP4, NCKAP1, KIF3C, KCNK12, NPFF, LHX3, SAE1, HMBS, GATA3, CSF1R, GZF1, CA7, TFAP2B, C15orf62, CAD, ARHGEF12, OR10J5, SREBF1, COX11, KYNU, TECR, IL18, NSMCE2, PRKAG2, CENPI, HACD3, KITLG, TPT1, HID1, PPT1, TEFM, ZC4H2, GOSR2, MAP3K7, INPP5E, H4C11, MRE11, SDC4, GFM1, TSPYL2, CTNND1, CCND1, NPTN, FYN, PTCH1, PRTFDC1, OPN1LW, NCOR1, SCRIB, ZYG11A, MOV10, CNGA3, TWF2, KCNE3, DNAH6, CRYGB, SULF2, CAV3, CCNB1IP1, CKS1B, MOS, PDE3B, MYBBP1A, ARHGAP4, SPART, FBN1, CRY2, CCL22, PKD2L2, KIF5C, TAF5L, RCOR3, WFDC8, OR2T10, RASAL1, ARPC2, LIF, TOP1, FOXC2, VAMP2, HOXD13, GGTLC2, SACM1L, MYO5A, ITGA2B, DDX19B, SULF1, SLC25A13, SLC1A1, STK25
Column: pone.0200003.s006.txt--Unnamed_102

Genes (1386): CEACAM1, IDO1, TTC21A, TSPY8, STIM2, RPH3A, TRHDE, SPACA7, PLEKHA8, PIGC, VCAM1, NKD1, TSKS, CASK, TCF20, STX4, POLR3H, DRAXIN, RFC1, SCFD1, RPL38, CRYAB, OR56B4, DLG1, LIMD1, BBS5, PIGH, KNG1, MAP6D1, SNAI3, SART1, SUGP1, GNGT1, GFRAL, MZT2A, AP1G1, SYK, RUNX3, CYP4B1, CNDP1, WNT10B, CLASP1, TFAP2A, CDC7, SMARCD3, DNM1, SYN1, SEMA4G, AQP8, ADH5, NAPA, RALA, TIAM1, MCCC2, RGCC, INSL3, FOXC1, AGO1, LMAN2L, HMOX1, LAX1, CRYAA, ATF3, SELE, C2CD4C, HEBP1, PPARGC1A, SEC16B, SLC1A7, HLA-DRA, TLR7, ABCG2, SMARCC1, STK3, PRKD1, NOD2, P4HA1, PDCD10, PTPRJ, PRKN, DLGAP5, ALAS1, SDHD, DEFB114, HOXD10, ROS1, CSNK1D, IL1RAP, KLF2, IFT54, TRAF6, PDCD1, IL20, ETV2, SDHAF2, DEGS1, CREBBP, LY9, IKBKG, HLA-DMA, INSR, SLC38A7, H4C12, CD2AP, RHOB, ATP6V1E2, LY6G6D, CHRD, CYCS, HSPG2, BCL2, NPW, ENPP7, RBM4, AKAP11, PCSK1N, HOXD9, FCER2, PPARA, ALDOB, RPA3, PIK3R6, CNOT11, MEF2B, IL5, PRAMEF20, TUBA3C, MMP15, TCTN1, MDGA1, SLC51A, RARB, NFAM1, NR1I3, CDK5R1, MUL1, TIMP1, MYO7A, KIZ, PDILT, NFKBIA, PRLR, CHADL, DVL2, RB1, UBE2J2, NPAS4, NRXN3, EPCAM, ATP13A2, EP300, GOPC, PRDX5, PDK4, PSMD10, PRKCA, FAHD1, CYP11B2, MAP3K14, CDK1, LSM11, GIP, ODC1, TBX3, FZD8, CCL25, CDKN2D, CITED1, PARD3, FEZ1, NAA60, GBA2, SMARCA5, ADIPOR1, RAB7A, EIF3E, HDAC9, ISLR2, HSP90B1, FAAH2, KCNH6, FBN1, LIAS, HOOK1, SDF2L1, RHOT2, SLC9A2, UTS2B, CRMP1, CORO2B, CXCL8, GPER1, STRN3, SF3A2, KIF16B, TGFB1, ATP12A, EIF3D, PPP4R3B, SLC36A2, BCL2L1, BDH2, GDNF, SCT, HFE, H4C5, SF3B5, AFG3L2, ATP6V1G2, ITGB2, NDUFS7, HSPA1A, EDN3, SQSTM1, GABRG1, B4GALT1, SART3, LDB1, CBLC, CAPRIN2, TEX14, DGAT2, FOXP3, MMP3, VAMP7, TRPV4, PTCH1, TBC1D20, SREBF1, ARHGEF2, SRF, UBC, NMB, C5AR1, TRAF5, GBA1, PIK3R5, GATM, RNF187, IDE, SLC26A3, C1QTNF3, ATP5ME, AVP, CD93, RPA4, PPP3CA, SYT10, KCNJ6, ARHGAP12, DRD4, MT3, DIP2B, CSF2, SHROOM1, MT-ND4, B2M, POLD4, NET1, KCNJ10, DPYSL2, ATF6, NSL1, VAV3, F2RL1, ADRB1, NDUFB7, YES1, MRPS33, POU3F3, MYO1A, CCL24, CST9, SLC6A17, PLA2G1B, GATA3, FXN, RABGEF1, AP3S1, ZNF830, CCL2, FOXO6, HBS1L, PLD2, PTDSS1, FOXE3, RTEL1, HNF4G, NFIB, TH, TDG, GPR183, AMPH, IFNB1, TAF5L, SENP1, SEMG1, CDK6, CALM2, NOS1AP, DNM3, EIF2S1, CXCL14, CD74, ILK, FGF23, CCL27, COL18A1, SLC24A4, TGFBR3, MAF1, SCN4B, PRMT9, CEP57, GREM1, OR10AC1, NT5C3B, IL1RN, SUCO, TOX2, SEMA3E, HOOK2, COPS6, UBA6, SPC24, SPAG9, TMEM38A, EPHB2, TNFSF11, CCR2, FRS2, H2AC8, SMO, MOBP, MMP14, IGFBP1, SORD, MAEA, CADM3, NUP54, SLC32A1, ROBO2, KATNA1, OTX1, ZFPM2, PRPS2, KRAS, RBCK1, SNX17, ARHGDIA, LPCAT2, ULBP1, PPT2, KDM3A, SSC5D, LDLR, PRXL2A, WDR81, PPID, CSNK2A1, PRDM12, ATP5MC1, AP4M1, PSMF1, AKR1C3, MTFMT, CNTRL, ALKBH1, AADAC, PCDHB7, SPP1, CNR1, MBTPS1, RAB25, GDF2, ATP6V0D2, MYH9, CRHBP, SREBF2, POU3F2, SLCO1B1, SLX4, ACVR1, ERN1, KCNMA1, WDR1, ENY2, MAD2L1, RPL27A, F13A1, TIPARP, SNCA, GAS6, SERPINA10, SNU13, TMEM119, SLC2A5, MSX1, GGA2, OR5AR1, SLC39A14, KANSL2, APC, NFRKB, BAMBI, VCP, TNIK, C20orf173, CTR9, ANKRD1, CASQ1, IFITM5, SPINK6, BMI1, GYS2, TXNDC2, PIGM, KCNF1, PEX16, P2RY1, IL1B, AIMP1, MRPS15, FCN1, SERP1, RPS19, FGF18, SOX7, KAT7, TGFA, SH3BP4, MTSS1, REN, OR6C3, PIN1, CXCL12, ABCC3, MYB, MRPS14, IFNG, ATRX, PSMD6, CMPK2, CDK7, CNOT4, HOXC10, EVC2, DUSP7, TWIST1, RPS4Y1, CALM1, PGLYRP4, ABL1, PTGS2, HIPK2, PRKRIP1, PDGFD, NUP58, DBN1, KPNA6, INHBA, PI3, BBS10, ACADVL, ATP6V1B1, UPF3B, PIH1D1, HSH2D, TRMT2B, AZIN1, CPD, FBLN2, LMNB2, AP5Z1, GINS1, AKR1B1, EPB41L5, CIDEA, CYP27B1, TUBGCP4, YAF2, PIK3C3, RAB3A, PTPRZ1, MYD88, NONO, NRXN1, INCENP, PTK2, CBFA2T2, FADD, SERPINE1, NUP188, OAS1, BRD8, STX5, GOT1, CNTN1, LTBP1, SPDL1, UQCRC1, CNN3, SV2C, GEMIN7, KIF19, EIF2AK4, SRC, PTGFR, OR11H6, CCDC78, WEE2, WNT6, SAG, PTPN11, CCNH, RAB17, INPP5E, ZP3, GRM1, VAMP5, EP400, METRNL, FGF7, WNT3A, PINX1, UGT1A9, SH2B3, TOMM7, DNMT1, CACNB1, HSPH1, FEZ2, LRP11, ERCC3, CCN2, DMD, SYVN1, BBS2, HPS4, GNAT2, PSAP, TPRKB, TINAG, RAP1B, TPH1, CBX7, DGKD, ATP6V1H, ICAM1, POFUT3, SYNGR3, ESR1, SHARPIN, MAU2, ZBTB24, ABCD3, NUSAP1, CSK, WNT5A, BAD, CCNF, MKS1, SERPINB8, GABRA3, PPP2R1A, SPTAN1, TGFBR2, SLC25A13, YWHAB, MAML1, UBA52, SPPL2A, FLRT3, SLC39A4, SERPING1, RAD51, GMPS, NGFR, EMX2, CAMK2B, PINK1, ZC3H8, P2RX4, NR2C2, KCNB1, CHKB, RHOD, PSIP1, SMARCE1, HACD2, SLC17A5, LPIN1, GABRA2, CARTPT, HAND2, ATR, RPL10A, LCP1, AKT1, KCNAB1, SLC6A4, KIF25, KCND2, KCNK4, USP22, NODAL, PDE5A, HNRNPK, PSMB10, DMPK, PAFAH1B1, MITF, SNTA1, POLA1, PLXNC1, SNRNP70, ARHGEF3, HDAC7, PAQR3, ACY1, PSMB4, NLRP3, HMGB2, HACL1, IL6R, BANP, PLP1, H3C13, CFAP46, RNF114, ITPR1, CD59, NAPRT, PBLD, KRT8, TUBA1B, SLC1A3, TAOK1, FBLN1, CD83, NCKAP1L, ADCY6, GDF11, MID1, SEMA5B, SCNN1B, RPS2, CTBP2, OR2T4, TRIM22, SLC30A4, GCLC, CHST3, NPPA, IMPA2, MAPK3, CCL4L2, UBASH3B, GNAS, H3-3A, GXYLT1, F2R, MITD1, ADRA2A, IDH3G, KRT2, UCN3, PLCD1, SLC6A1, KRT26, SET, RNPC3, RAN, CDC25A, ADA2, HNF1B, ATP9B, WDR75, YKT6, FAM20C, SLU7, TGFBRAP1, H4C13, ZW10, BTC, KCNMB1, NFATC4, KIF23, AMOT, RPS9, BOK, LPL, ECT2, SYMPK, CD36, ZGPAT, PAG1, SHTN1, PSMB7, CYP11A1, RPS20, DUSP14, CD8A, PPP2R5C, GPR143, RAF1, ABHD5, LCE6A, CALML6, ORC5, GAB3, SYT14, UGGT2, MYLK, PRKACA, TINAGL1, BCAS3, SPI1, EIF2AK2, CTSE, COLEC10, EDN2, SLC6A11, CYP2B6, STMN2, DTNA, EPN2, ELOC, TTC7A, DDX19B, NR6A1, CLN3, GGPS1, AMFR, CEP85, KLF17, GSTZ1, PSMC4, CARD11, CDC50A, AURKA, KIF24, DYDC1, MCM7, GABRB2, NDUFB1, TICAM2, ARHGAP26, LYN, CAPG, SLC4A2, CNIH2, PPP1CC, DPEP1, IFI44L, TTBK1, ABI1, HTR2C, PRKCZ, WWTR1, CYP4A22, HLA-G, STRA6, KHK, GSTP1, TBC1D10B, PAK5, ARHGAP33, HINFP, PTK2B, SLC6A13, COX7A2L, CPE, TDRD5, IPPK, HLA-DRB4, NCAM1, KLF4, HLA-DQA2, KIF18A, ATP1B1, SCN1B, RPS3A, S100A12, ERLIN2, MTM1, TESC, HK2, IL6, AQP1, CYFIP1, NPM1, KGD4, LAMTOR2, CD40, HUS1, TRPV6, PYCARD, CHSY3, ARIH2, CREBL2, PDCD4, NR5A2, THBS1, KIDINS220, HLA-DRB5, PTPRN, JAK2, SLC22A16, LMAN1, ZBTB17, LEP, RREB1, PRKCE, STX8, CEMIP, CHRNA3, CUL5, TNF, ZG16, ACACA, METTL2B, MRM3, HERC2, GDI1, ADRB2, HGF, PELO, ANKS1A, CLCA2, DCDC2, NDUFA13, TUB, FANCL, GRIA2, CHCHD4, DDR2, ICMT, TIMP4, ADORA2A, PPAT, NECTIN2, NAA10, SLC19A1, SLC22A12, EHD1, TRPC4, TNFRSF10B, H4C1, PRKD2, THG1L, GSK3B, ING1, ACBD4, EPO, SYNE2, BHMT2, GABPA, NTN1, CDC6, NUP214, LPAR1, SNX2, TLR4, ARF6, GAPDHS, TPI1, CCL16, CCAR2, SRSF1, CHST2, EIF3G, ITGA2B, WNT3, IRF3, FEZF2, LRP4, PAK1, ICAM2, SIRT2, SULF2, PRDM14, ADAMTS6, NOCT, SMOC2, ASB9, APOA2, CCL5, HMGN5, PGLYRP1, CRABP2, SUZ12, MRPL2, RBM14, RND2, PGP, PKD1L1, DERA, IL18, ATP6V0D1, FTL, ARHGAP6, BHLHA15, SRPK2, CTDP1, PXN, CNOT7, FOS, FBN2, TRIM32, MBP, SUN1, MYBL2, AMELX, HECTD3, SDK1, NR3C1, FLNB, SLC30A9, RANBP6, HCK, JUP, NEUROD2, NHERF1, LCAT, GRIN2D, PARN, UGT1A4, ADAM17, IFT57, SPTBN1, PROM2, NLRC4, MED19, NPR1, THRA, GRIN2A, GOLGA4, PRDM1, NOG, TRIM27, POGLUT3, GPR27, NFKB1, WIPI1, MED18, MR1, PGA5, TOPBP1, PAM, SSTR1, ADIPOQ, MAD1L1, IL18RAP, DFFA, PSMA6, MC4R, IFT25, NUPR1, STAT3, CBLL2, MRTFA, SRSF6, SLITRK3, EGLN1, RPS4X, RPS6, PTPN22, GADD45G, GEM, ATXN7L3, MIF, MAD2L2, SFPQ, HSD17B6, PSMC5, TRPC3, EIF2AK1, C8orf44-SGK3, TLR8, TNFRSF6B, IRX2, SP2, CTNND1, JUN, PSMD14, IL15, MTDH, ACTN3, TSPY3, MADD, BSND, SIX2, FBXO22, INPP4B, VMAC, ZPBP2, SOCS1, KISS1, RAET1E, PLCG1, IL24, NOS1, FGFR1, HSPB1, SLC16A12, TFF1, RXFP1, KPNA2, GPLD1, VCAN, XPC, ACIN1, NF1, PML, COLQ, DYNC1I2, NRAS, PAX5, EHD3, TERF2, DNAI2, LPCAT1, SYNPR, NCAPG2, NUP93, F2RL3, DOK7, SWAP70, FOXJ1, FGF12, MACF1, COX6A1, MAPK9, STX1A, KCNH2, GLB1, VPS54, MGAT4B, ETFDH, XPO1, TRIB1, ABHD6, TSC1, BPNT1, SAXO1, GSTM2, HCN4, CXCR4, TRPM1, DGKZ, KCNT2, KLF15, RPS3, NRP2, CASP3, SCN10A, RHOQ, LCT, RPL30, TBC1D24, RET, PHF20, FRMD7, CYP1A1, CHD7, MST1R, HEYL, ACTC1, DNAJB2, CALM3, ILDR2, PSMB11, CDC26, SMAD3, PPIF, ARID1A, CHCHD6, PIK3R2, BMX, ACADSB, PICALM, HOXA5, NKD2, HAS2, HSPA1L, OBSCN, CLIC5, GRN, BLOC1S4, PSMD1, CHMP4C, IL17A, NPPB, C3, ACD, AGT, CAPN3, PRKG2, TTF1, NPY1R, NOL3, STK38, SLC25A6, HOXA11, H3C2, NEK6, KLKB1, GBE1, STAR, UBN1, HYAL2, CHRNA9, KIF14, NXT1, DENND5A, VAMP3, VWCE, CLDN19, GLRX3, PSMB1, PIK3IP1, CCL11, ABCC12, LAMP1, DAAM2, FBXO7, ANKRD6, NBL1, FADS3, PTPRD, ETV5, NDUFC2, ATP5F1C, GNG3, ITM2C, LEPR, VIM, CDC45, MED1, RORC, SCN2B, RAC3, ENPP1, GK2, SOX12, MAPK15, HSP90AA1, CHRNA7, CDC42, EZR, FURIN, EIF4E2, TYMS, SMC3, PSG3, RAPH1, RACGAP1, CORO7, OR2AK2, APOO, PHB2, SLC25A14, LRRC15, MAP10, MAT2B, CDK2, NTRK1, SLC26A8, TRADD, PLXND1, RETSAT, ATP2B4, CNGA4, TRA2B, NDUFAF2, PROX2, DDX39B, PODXL, COL4A3, SAP130, PLAG1, IL21, DEFB116, RAB3GAP2, PRKCI, ADRA2C, MXI1, ALAD, FEN1, PARK7, SFRP1, KIF3A, MAP2K5, ACAT1, SRI, LIPK, TUSC2, SUMF1, GOT2, PRKAR1A, HAMP, HSD17B10, OR56A5, SHANK3, POLR2B, TNFRSF25, CRAT, XRRA1, IL4, ARHGEF40, ANO6, CXADR, RASAL3, MYLIP, XBP1, BDKRB1, SMARCD2, ANXA2, MRPL1, RGS8, TSC2, NUDT14, FLT3, OR1D2, CACNA1A, FYN, MLST8, WNT2, CCKBR, GRK5, SEMA3A, FZD9, UBE2D3, PFKFB1, SOS1, DES, IFITM3, IRAK1, SYT16, NEDD4, FANCG, HSPA8, DRD3, AKR1A1, STT3B, MIER1, ACP5, PTPN6, AKAP6, GABRP, ACTN1, SUMO1, PSMA1, CATSPER4, RASA1, APOB, TNFAIP3, TRPA1, AKAP12, SPIRE2, RAB1A, SPPL3, DDIT3, SCARA5, MEFV, KCNJ11, RPS27, BAIAP2, GUCA1A, PHF8, SMARCAD1, ATG4B, PCDHB8, ATP6V1D, KCNC3, NUMA1, DNAAF2, PAX2, PTK6, CDK5, RGMB, KLHL29, CREB3L2, MUSK, MDM2, GATA2, RPS15, TAPBP, BYSL, CLU, DAB2IP, UGCG, RELT, IRAK2, MLYCD, MYH10, USP20, HTR1B, UBE2D1, GJA5, MYOCD, MYH14, CEP128, APOBEC3F, PTGER3, PAH, ACER2, XYLT2, PSMC2, WDR82, RHBDD1, TSG101, SMYD3, THOC1, H4C3, YBX1, TUBGCP5, PIGA, B3GLCT, ABCD1, SEC61G, COQ7, HLA-DPB1, IRF4, GPATCH1, HRH3, SNX3, CCNA1, NAGK, PI4KA, C1QB, GEN1, HECA, ANXA5, ATP6V1E1, HIF3A, COASY, SMURF1, RASGRP1, PEAK1, BCAT1, SLC22A5, RBM38, HES5, MANBA, RELN, SUSD5, VCPIP1, COL1A2, KIF18B, PRKACB, CAPZB, HSD17B4, MBD1, IL12B, OR2B11, GUSB, PARVG, SSR2, TGS1, TRAPPC6B, MYO1E, RUNX2, TMEM37, CCL1, RPS6KB1, TRPV1, HSPD1, ADAMTS7, SEMA3C, SSH3, QKI, MYO10, TNNT3, PIGY, TYW1B, TRIM8, DVL1, SKA2, LGALS9, GJB6, SCUBE3, HMGB1, C2CD4B, NIPBL
Column: pone.0200003.s006.txt--Unnamed_103

Paper: PMC6049916 (part 38 of 145)
